Paper: PMC138918
Gene lists read by software from the paper's tables and supplementary files (Rummagene). Names were converted to human gene symbols, whatever the organism studied; row order is not kept.

Column: gb-2001-2-3-reviews3005.nxml--Human
Caption: human, 22 FGF genes have been identified and the chromosomal locations of all except FGF**1**  Chromosomal localizations of FGFs in human and mouseGeneFGF1FGF2FGF3FGF4FGF5FGF6FGF7FGF8FGF9FGF10FGF11(FHF3)FGF12(FHF1)FGF13(FHF2)FGF14(FHF4)-FGF16FGF17FGF18FGF19*FGF20FGF21FGF22FGF23
Genes (21): FGF22, FGF4, FGF8, FGF13, FGF9, FGF5, FGF12, FGF14, FGF2, FGF6, FGF10, FGF16, FGF23, FGF17, FGF18, FGF20, FGF1, FGF11, FGF21, FGF7, FGF3
